Paper: PMC6014015
Gene lists read by software from the paper's tables and supplementary files (Rummagene). Names were converted to human gene symbols, whatever the organism studied; row order is not kept.

Column: 12881_2018_605_MOESM2_ESM.xlsx-all_gene_variants-HGMD_inf; 12881_2018_605_MOESM2_ESM.xlsx-raw_data-Gene_Name; 12881_2018_605_MOESM2_ESM.xlsx-raw_data-Ensemble_geneID
Caption: file 1: Table S1 [6]. Qualified libraries were subsequently sequenced on the Illumina HiSeq **2**  Table S2. All six family members gene test result. All six family members gene test results displayed in order of gene. (XLSX 770 kb)
Genes (85): NTRK1, CDKN1B, MUTYH, PRKAR1A, BMPR1A, DDB2, PMS2, FANCI, SUFU, AXIN2, GATA2, BLM, ZNF276, MET, FAM20A, MLH1, BRCA2, HRAS, AIP, TSC2, FANCD2, FANCG, FANCA, DICER1, RAD51D, XPC, PHOX2B, BRIP1, HNF1A, BRCA1, PTCH1, ERCC4, FANCF, BARD1, ERCC2, APC, FANCE, EXT1, TMEM127, N4BP2L1, SDHB, FANCD2OS, KIT, MRE11, XPA, SH2D2A, WRN, FLCN, FANCL, BIVM-ERCC5, CEBPA, PALB2, EGFR, TP53, MSH6, NBN, RHBDF2, PALLD, FANCM, DIS3L2, RET, NF1, MLH3, CDH1, MEN1, ZMAT3, ATM, TOE1, WT1, MSH2, ALK, BUB1B, MC1R, RECQL4, SDHA, SMAD4, SLX4, CDKN2A, SMARCB1, EPCAM, STK11, TSC1, EXT2, SDHC, RB1

Column: 12881_2018_605_MOESM1_ESM.xlsx-Sheet1-AIP
Caption: the diagnosis, all affected individuals (III5, 6 and 7) underwent genetic testing of a **1**  Table S1. 101 gene panel. The gene list of targeted capture panel used in the case. (XLSX 11 kb)
Genes (100): WRN, BMPR1A, NF2, NF1, APC, ALK, TERT, DDB2, AXIN2, WT1, CDKN1B, MLH1, ERCC5, NBN, TSC1, FANCF, EPCAM, SDHAF2, STK11, MITF, MSH2, EGFR, MLH3, CDK4, RAD51D, ERCC3, MUTYH, MET, FANCB, HRAS, MC1R, PHOX2B, CYLD, CHEK2, PTCH1, BRIP1, ATM, PALB2, EXT1, BAP1, SLX4, VHL, XPA, ERCC2, BRCA1, BRCA2, PALLD, SBDS, EXT2, RB1, FANCC, FANCA, MSH6, MRE11, GATA2, CDC73, FANCI, SDHD, RHBDF2, FANCG, BARD1, SUFU, BUB1B, NTRK1, FANCD2, FANCM, TP53, KIT, TMEM127, PMS2, BLM, FLCN, PRKAR1A, FH, HNF1A, XPC, FANCL, TSC2, RAD51C, SMARCB1, RAD50, SMAD4, ERCC4, ZMAT3, CDKN2A, RECQL4, RET, DICER1, FANCE, PMS1, PTEN, CDH1, SDHC, MAX, GPC3, MEN1, SDHB, SDHA, CEBPA, DIS3L2

Column: 12881_2018_605_MOESM3_ESM.xlsx-Ⅲ5-Gene_Name; 12881_2018_605_MOESM3_ESM.xlsx-Ⅲ5-Ensemble_geneID
Caption: with 2 × 150 bp configuration. Reads were aligned to the reference human genome GRCh**3**  Table S3. Individual sequencing result. All six family members gene test results displayed in individual form. (XLSX 32 kb)
Genes (7): FANCE, EPCAM, ALK, SLX4, MLH1, NBN, TSC2

Column: 12881_2018_605_MOESM3_ESM.xlsx-Ⅲ6-Gene_Name; 12881_2018_605_MOESM3_ESM.xlsx-Ⅲ6-Ensemble_geneID
Genes (7): TSC2, MLH1, FANCE, PALLD, SLX4, NBN, PMS2

Column: 12881_2018_605_MOESM3_ESM.xlsx-Ⅲ7-Gene_Name; 12881_2018_605_MOESM3_ESM.xlsx-Ⅲ7-Ensemble_geneID
Genes (7): TSC2, NBN, SDHA, SLX4, PMS2, EPCAM, MLH1

Column: 12881_2018_605_MOESM3_ESM.xlsx-Ⅳ7-Gene_Name; 12881_2018_605_MOESM3_ESM.xlsx-Ⅳ7-Ensemble_geneID
Genes (6): BRIP1, ALK, PMS2, FANCE, PALLD, SLX4

Column: 12881_2018_605_MOESM3_ESM.xlsx-Ⅳ8-Gene_Name; 12881_2018_605_MOESM3_ESM.xlsx-Ⅳ8-Ensemble_geneID
Genes (9): NBN, FANCI, BRCA2, TSC2, BARD1, MLH1, SDHA, EPCAM, AXIN2
